Paper: PMC12261652
Source: Rummagene, which extracts columns of genes from supplementary tables. Genes are given as human symbols even where the study used another organism, and not in the table's order.

Column: 13006_2025_747_MOESM1_ESM.pdf-3-Unnamed_3
Genes (10): FAU, HTR1E, RPS21, RPS23, RPS24, RPS25, RPS26, RPS27, RPS28, RPS29
